Paper: PMC8279877
Gene lists read by software from the paper's tables and supplementary files (Rummagene). Names were converted to human gene symbols, whatever the organism studied; row order is not kept.

Column: NP2021-4784385.nxml--Class
Caption: which in the pathogenesis of NIHL still require deeper explorations (see more details in **Table 1**)  NIHL-related gene variationsOxidative stressCATGSTM1GSTP1GSTT1NFL2E2HSPA1LPON2SOD2ApoptosisDNA methylationDNMT3AGap junctionGJB2GJB4DNA repairOGG1Ion channelsKCNE1KCNJ10KCNQ1KCNQ4Stereocilia structureCDH23MYH14OthersFOXO3GRHL2HOTAIRMYO1ANOTCH1NCLP2RX2AUTS2PTPRN2
Genes (25): SOD2 NOTCH1 KCNQ1 CAT AUTS2 MYH14 OGG1 HSPA1L GRHL2 FOXO3 GSTM1 PTPRN2 MYO1A NUCLEOLIN P2RX2 GJB4 DNMT3A KCNJ10 KCNQ4 PON2 KCNE1 CDH23 GJB2 GSTT1 GSTP1
